Gene lists read by software from the paper's tables and supplementary files (Rummagene). Names were converted to human gene symbols, whatever the organism studied; row order is not kept.

Genes (15): FLT4, PTK2, BTK, CSF1R, FGFR1, FGFR4, INSR, ITK, KIT, FLT1, RET, FGFR3, FGFR2, IGF1R, TNK2
Column: CAS-113-709-s001.docx-0-Table_S1_The_kinase_inhibitory_activity_of_LS-106_against_23_different_kinases_at_the_concentration_of_100_nM
Caption: Furthermore, we examined the inhibitory activities of LS‐106 against other 23 tyrosine kinases (Table **S1**)  Table S1  Click here for additional data file

Paper: PMC8819286
